Paper: PMC11758349
Source: Rummagene, which extracts columns of genes from supplementary tables. Genes are given as human symbols even where the study used another organism, and not in the table's order.

Column: 11130_2024_1262_MOESM1_ESM.docx-1-id
Genes (171): TBC1D1 LYSMD4 CRP PCDHB11 SLC23A3 DCUN1D5 ASCL1 RET NEBL FAM117B SELL PLA2G2A ANKRD35 LRMDA SRGAP2 FUNDC1 PTPRC RSAD2 ZBTB47 RIN3 MICAL3 IFIT5 TMEM154 RIPOR2 TLE3 PRMT7 CXXC4 XAF1 TLR2 ITPKA SGCE PLEK2 FTH1 PCP4L1 RAB10 S100A12 MEX3A CD48 NAA10 DUSP6 TRPM4 H4C9 SSTR1 SPRYD3 ANP32E PARP12 CMPK2 ARSD S100A8 H4C6 IFITM1 HYDIN REEP6 DOCK9 WLS CIMAP1B IRF7 INHBB NUP62 SMC1A KLHL3 PARP9 RPS4X ITGAL TFF3 UBA1 PPARD GLG1 CYP4X1 ZNF687 ARL2 CNTFR H4C15 CYP4Z1 SOCS3 PCDHGB4 USP9X DDX3X LRG1 OAS2 ESPL1 SLC7A5 PNPLA4 ICAM1 SNTB1 CD226 OFD1 TRIM47 MAPK4 NCK2 KDM5C LYN H4C12 CXorf38 IFIT2 STS KLF10 H2BC3 LGI1 EIF1AX ATP2B4 FLOT2 EPO FAM167B ITIH3 GNAO1 METTL27 POP7 TIPE2 EIF4E3 TM4SF5 ATF5 TMEM238L MAP7D1 KLHDC7B GJB2 SERTM2 PZP FARP1 PUDP CCR7 ACSL4 SBF2 RANGRF SUSD4 ANKRD18A HKDC1 GYG2 SRP19 CA5B DCPS PDE9A HCK KDM6A FLT3LG ALPK2 ZRSR2 SMPD3 CBX6 PPP1R9A BST2 CREB3L3 INPP5A MPPED2 BATF2 OAS3 EHD1 CYBRD1 LRFN3 PPP3CA WNT11 IP6K3 PHF5A ABCA3 NAA11 FHL2 CLIC2 MED14 MYOM1 LRRC19 SLC38A10 TXLNG AVPR1A TRAPPC2 LAMP3 TBL1X TPD52 SH2D1A PIM2 H4C11 FAM89A

Column: 11130_2024_1262_MOESM1_ESM.docx-2-DDX3Y
Genes (170): ENTR1 TSPAN8 CDH23 TMEM169 LMTK1 PBX1 CTNNBIP1 PIGL HMGA1 SUSD3 CYFIP2 RBM19 NKAPL ZNF10 EVC CYSTM1 SV2B SLC25A16 OR5L2 CDADC1 BPY2B C11orf97 COQ9 EVC2 SACK1F CHP1 SNX10 TUSC1 ASS1 CIART ABCC2 RDH5 SDSL COL4A6 ATAD2 RPS4Y1 CALML4 SLC25A15 SDS HOGA1 KCTD3 VSIG2 TGDS PYROXD2 SLC5A12 LRRC75B ALKBH2 EIF1AY SELENBP1 NME5 AFG3L2 NQO2 BLMH SLC16A14 TUBE1 ASCC1 GGTLC2 TTC39C PRSS8 BMP1 RPS4Y2 AKR1C1 TUT7 KIAA1549 TRIM2 NLGN4Y TBC1D9 GRID2IP WNK3 PNPLA7 NID1 USP9Y KRTAP19-8 CCDC82 TRIM33 MMUT ZBTB43 THTPA GYG2 IDO2 HMOX2 TMEM86B CDHR2 PSD3 GABARAPL1 HGD DDX43 VWCE IPO5 RFPL4AL1 TLE2 GPX4 C5orf58 SLC17A3 PLPPR1 ARMH4 COPRS MAP1LC3A ZNF875 GGTLC1 CPE ZBED3 UNC93A CDK6 ADAMTS10 SLC39A11 AASS COL4A5 ANOS1 NOL6 REPS1 GPLD1 MROH1 PDE3B RANBP9 UTY AMDHD1 SNAI2 NSUN7 SLC23A2 CLRN3 IL17RB ZC4H2 AMMECR1L GGT1 ZFY SLPI UGT2B7 RAB26 DDX3Y CSRNP3 ZBTB10 NLN ZNF814 GREB1 NPNT ETNPPL FAM9B TSPAN13 KDM5D CUX2 ATP1B1 ID1 HACD3 PLCXD1 ZNF18 ZNF135 EPN1 PHTF1 PRKRA FNIP2 CNKSR1 BAAT ACMSD CLTRN DEFB132 CELSR1 CBR1 UGT2B15 SLC49A3 SLC34A3 CRLS1 TIMM8A ADAMTS17 ETFB CNTN3 MIMS2 ABCG2 BLVRB UBAC1

Column: 11130_2024_1262_MOESM1_ESM.docx-3-id
Genes (323): CXCL1 PTGS2 NFKB2 KCNK1 LIMK2 GAGE12C PPRC1 FOXC1 NR4A1 CDKN1A TNFRSF12A TGFB3 ADAMTS1 PFKFB3 CIMAP1C MUC17 JUN C2CD4A MCAM TEAD4 IRAK3 F3 GAGE2B SAA1 OR2L8 C2CD4B ALDH1A3 CREB5 ETS2 ETNK1 SOX17 GRHL1 OR4F5 THBS1 NRG1 CD83 IL24 BACH2 TNIK GNL3 SEMA4B PLPP3 ARID5B MYC NPTX2 RRP12 CIT FCAR PIM1 SOCS1 GAGE2C FSTL3 CALCA BCL6 CSRNP1 RPRD1B ZC3H13 SIRPA SSX4B MYOM1 FOSL1 ACOT1 NFKBIZ PDE11A CCL20 SSX2 OR1M1 ATP1B3 HBEGF ARL14 SIGLEC14 TRIM15 GPRC5A VNN2 ZBTB21 HIVEP1 S100A8 TAGLN ACKR3 KRT80 SLC7A1 NR4A2 RRS1 CCN1 MAPK4 KLF5 CSF3 DPPA3 GRAMD4 OR11H12 IL4R NFE2 MMP10 URB2 NR4A3 XRN2 SERPINA1 PHLDA1 IL1RN DPYSL3 PTX3 GAGE7 SLC11A1 S100A12 STC1 MIDEAS GPM6B GAGE5 S100P LIN28B LAMC2 MAP3K8 IVNS1ABP CXCL6 TNFAIP6 ITLN2 MBNL2 GAGE12J SIK1 RAB27A GAGE12F OSMR PLAUR RPGR SERPINB2 TGM2 IL2RA PNLIP STAT3 SELL RASL10A TCAF2 CHI3L1 FOS FCGR1A GAD2 FOSB SPRY4 JUNB TIPE3 C5AR1 RUNX1 TNFSF14 PDLIM3 FILIP1L ACTG2 EMP1 FJX1 RGS2 MYH11 SPTBN1 CDC42EP3 ZNF878 NIBAN1 RND1 FOSL2 GEM ETV7 SLITRK3 BAZ1A ATF3 IL6 OR4F3 OR4F21 ERN1 CYP2F1 TMPRSS2 FPR1 KIAA0040 PLSCR1 FGF14 LYST CNN1 MAP1B AKAP14 SYN1 CT47A7 MAFF ZC3H12A KLF4 BCL2A1 TUBB6 SERPINB9 SERPINE1 LIPN EGR1 PPP1R15A OLR1 CCL3 PHC2 TNFRSF10D TRIM51 AVPR1A FZD7 ZFYVE27 APOLD1 ADAMTS4 RGCC SOCS3 PIM3 MTHFD2 PMP22 IGFBP1 CHSY3 CXCL8 RASD1 OR2J3 C2orf66 LIN28A EPOP TMEM233 RALGDS ELF3 IER5L CLCF1 CISH SDC4 CCL2 P4HA1 SBK2 DHODH DUX5 FCGR2A AKAP12 RGS1 SERPINB8 FOXO1 HOMER1 APOBEC3A SIPA1L2 SSX1 LIF KIR2DL3 LDLR SYNE2 RGS16 GAGE12B DEPP1 RBPMS IL1B ADAM19 THBD CYP27B1 EVA1C CEBPD NOCT SOCS2 DEFB118 GADD45B MYADM ATP2B4 SPSB1 CRISPLD2 PDE4B IL15RA BEND3 BCL3 IL18RAP GFRA3 OR4F29 MSX1 SBNO2 GAGE4 HSPB6 HAS2 PRAMEF6 DUX3 FRMD6 EGR3 IRS2 FPR2 TMEM185B HDC PPAN GFPT2 SERTAD1 WT1 KLF11 LCN2 PADI4 VCAN ANXA2 CDH19 PVR ZFP36 CH25H IGFBP2 PRRX1 PAPPA TACSTD2 CD274 GADD45G MT1A CACNG2 SRGN IER3 CMTM2 MCEMP1 IL33R KLF6 PNRC1 NAMPT ARG2 MMP9 CXCR4 PHYHIPL MAGEA10 CASP4 NCOA7 KCNE4 OXCT2 LONRF2 MMP19 LEPR BTG2 EPHA2 ADGRG1 SLC2A3 MYBPH BIRC3 TMEM158 PROK2 FAM107A

Column: 11130_2024_1262_MOESM1_ESM.docx-4-RFXDC2
Genes (155): PRSS3 ISM1 GCK P2RY2 LAMA4 GINS2 ABCC6 SPHK2 ORAI3 CLGN SLC5A12 DMRTA1 CCDC150 LIN7B FRAT1 CCDC121 RTP4 GIMAP2 SPMIP6 HEXIM2 PRADC1 TMEM169 PCDH18 DBI FADS1 TCAP LGALS4 KDM8 CRYAA C19orf44 LRRN3 TRIM55 RORC ESPNL RBP5 PKD2 LRIG3 SLC22A7 TEDC1 SLC25A34 H1-4 GRIA3 H2AC20 GPER1 ANXA9 CCL14 H1-1 CRIPTO TP53I3 OGG1 H2AC21 IFIT2 TMEM98 SIRT4 DEFA1 ACBD5 ASPM GPAM FAM124B H3C3 ELFN1 TBX3 TPPP2 TRHDE SNORC IDO2 FUOM OSCP1 RTP3 PRKCZ RAPGEFL1 SHD ZNF385B H4C2 HOPX NINL LGI1 FEZ1 JAKMIP2 FAM47E MTMR4 METRN DBP SEC14L3 RMND1 ABCG8 ZNHIT3 NAGS BRCA1 ASCL2 CYP7A1 ZFP1 MREG ANKS4B KBTBD3 CDH15 ZGPAT WNT5A ONECUT1 CSTA LRRC31 KIF22 FMO1 CPOX SLC12A1 GNAO1 SKIDA1 AMOT MB OSGIN1 CD160 MYL6B CDHR2 TBX10 TEF ZFTRAF1 NOL4 DMTN SAMD3 ENHO FBXO2 MOGAT1 MOGAT2 AFP ABTB3 FAM13A TBC1D2 STAG3 ACSS2 H4C5 DNMT3L KANK4 EPHA1 CSRNP3 GRAP PAQR7 PEG10 NCAM2 CKAP2 CPLANE2 KCNK5 CENPQ CCDC167 CHRNB1 ZSCAN26 COQ10A RNF43 C11orf52 AGBL5 LRRC19 SLC29A1 CEBPA MAB21L4 RAB26 KRT222

Column: 11130_2024_1262_MOESM1_ESM.docx-5-Gene_name
Genes (132): NOS3 ABO CBR1 IGF1R PDPK1 DHODH STS SELENOP HDAC8 KCTD11 VEGFA NR1I3 FLT1 F2 CYP2C8 NR1H2 HCK PPARD CTSS CCL5 NANOS2 SLC29A1 MAPK8 FBF1 NANOS3 SDS PEMT CA5B ZAP70 ABCG2 ELANE PPARA MAP3K14 TERT INSR DPP4 ADH1C CDK6 MMP9 DUSP6 NR1I2 GSTP1 ADK NR1H4 HSD11B1 PRSS1 CYP2C9 AKR1C1 ALOX12 THRB CNR2 LGALS3 MAPT ITGAL FABP7 CFD CTSD PDE4B MAOB ACADM HSD17B11 REG1A ALDH2 CRABP2 HEXB S100A9 ABCB1 GGCX EGFR ADH5 PDE3B HMOX1 HIF1A PTPN11 MIF MTOR CTSB MERTK YARS1 BLVRB CNR1 MMP2 TGFBR2 GBA1 GSK3B STAT1 FABP3 NQO2 RXRA HSPA8 FABP4 HSD17B1 HSP90AB1 PIM1 PTPN1 AKT1 HNMT HSP90AA1 ACHE ADAM17 BACE1 BCL2 NR1H3 ADH1B PARP1 OTC APP PADI4 VDR PCK1 MDM2 IGF1 SERPINE1 CES1 SHBG GSR GCK HNF4A NOS2 MAP4K2 PPARG FABP6 SOD2 HMGCR TGFBR1 TREM1 PRSS3 GPI LCN2 PLA2G2A CHIT1 DNMT1
